Gene lists read by software from the paper's tables and supplementary files (Rummagene). Names were converted to human gene symbols, whatever the organism studied; row order is not kept.

Genes (28): CYP2J2, SLC4A4, CELF3, GNL3L, PIK3CG, DDI2, ART4, LIF, MARVELD2, SNAI1, SPINK9, ACVR1B, CDKN2B, TBPL1, ACP3, FBXL5, LMBRD2, ULBP3, UCHL3, TNFAIP3, ARL5B, NOBOX, ARHGEF5, ZBTB21, LIMS1, MUC13, GJB2, LDLRAP1
Column: ppat.1005103.s019.xlsx-S8a_Table-Unnamed_0
Caption: genes induced by high dose wIFN-α only (n = 468 genes) is displayed in **S8C Table**  List of genes in each of the gene sets described in S7 Fig.FC: fold-change. (a) Low dose only (n = 29). (b) Low and high dose (n = 775). (c) High dose only (n = 468).(XLSX)  Click here for additional data file

Genes (765): TMEM132A, TMEM171, ATP10D, LYVE1, RNF114, ZNF324, ACTR6, LURAP1L, PHF1, C11orf16, IL15, TANK, PHRF1, MACF1, PSME2, KIF16B, GNB4, USP33, ELL2, CCDC117, IGFBP7, RBCK1, KIFC1, WDR44, IL17RA, PPP2R2A, PARP9, ZCCHC24, CPD, CMTR2, PSMB9, CD1C, CASP5, RIPK2, TRIM38, TRIM5, SMAD3, USF1, SLC6A9, IL27, RNF31, DNAJA1, H3-5, RGS17, CASP3, CARD16, PARP10, DAXX, GBP7, BTNL2, LY96, MFN1, CGGBP1, EVL, GJA4, TAF9, ABI3, CYREN, ETNK1, OAS3, ETV7, RGS20, ARFIP1, DHX58, CFLAR, SLC2A13, TRIM34, BBX, PARP8, CMPK2, POT1, LGALS9B, TDRD7, PIK3R3, SNX3, FGD4, ENPEP, NLRC5, DYNC1H1, DUSP5, RNF152, DAP3, PTPN12, DDX19B, RDH10, TNF, HLA-A, AGRN, CLDND1, KIAA1210, PARD6B, APOL1, FPR1, NFKBIE, MLKL, EXOC2, CCL2, PLEKHF2, ETV6, PIK3CA, TCEA1, JADE2, IRF8, DHRS13, BACH1, MX1, KHNYN, CDK17, BRD2, ADM, FAM241A, USP18, STARD5, CFB, HAUS1, PSME1, SLC1A1, CCDC12, NINJ1, LAG3, LGALS9, COX6B2, MBL2, YES1, CASP6, GANC, LPGAT1, MYCBP2, TMEM229B, LY6E, ADAP1, CD1D, CD40, AREG, GLUL, ARAP2, PRKAB1, NTSR1, RIPK1, IDO1, ARID5A, ZNF17, NEO1, RAB8B, SUCO, BFAR, TM9SF3, PNPLA8, CHMP4C, PHF8, ZNF75D, POLR2A, PSMA2, AUH, CCL15, ERN1, IRF2, LYSMD2, TSLIG2, RBBP6, CD274, PIK3AP1, LIN9, POMP, GBP4, LRRC61, TAP2, IFIH1, NT5C3A, ZC3H12A, LGALS9C, SMIM3, ZNF324B, TCF20, TLR3, SHF, IFI35, ZNF485, ITPRIP, SLFN11, DNPEP, KLF6, UBR4, NR3C1, CCZ1, TNFRSF1B, ABI1, ABRAXAS1, HK3, DDX60L, USP6NL, MNDA, IFNAR2, CD1A, XRN1, ZNFX1, PPP2R5E, GMIP, SPRY2, C9orf40, CPNE3, TGFA, IL15RA, ZUP1, SOCS3, SERPINB8, SOD2, SGMS2, MRPL19, CA13, CCDC142, HYCC1, PLGLB1, SHISA5, SOX7, CASZ1, RTP3, HIP1R, LIPH, PKIB, CDKL2, RFTN2, BHLHE22, VCPIP1, TSC22D1, DTX3L, NRBF2, EGR2, HPCAL1, C3orf38, NUAK2, GPHA2, TMPRSS2, CSF1, CHST14, CASP10, AQP11, SERPINB9, GBP6, HLA-C, RTP4, TRIM26, HLA-E, ABRACL, E2F3, STOML1, EAF2, ARHGEF11, ATP6V1B2, B4GALT5, NCCRP1, ANTXR2, PTPRR, B3GNT6, TMEM60, PF4, TRIM25, NFATC1, C1orf198, G3BP2, TRIM6, ZC2HC1A, IFI44, RNF122, IFI44L, ISG15, ELMO2, IFITM2, MCRS1, TRIM21, HLA-B, UGCG, LNX2, TM7SF3, TMEM140, PLSCR3, CALCOCO2, OGFR, ST14, IRF7, ENPP4, GTF2B, UQCC3, TRAF6, DCUN1D4, TRIM14, TOR3A, NOD2, MTMR2, TBC1D1, P2RX7, FMR1, CXCL16, ZMAT4, ISG20, TIPARP, EPB41L3, CCR5, SP100, IGF2BP2, PPA1, NABP1, TAX1BP3, CCL22, SPR, SNX10, SCML4, GPATCH4, RFWD3, EPS8, WASHC4, NOD1, PRKD2, PPBP, TNFRSF14, PNP, APOL5, AP1S1, PRKAR2B, MORC3, ZBP1, MICA, PLAC8, MTMR8, RNF213, SQOR, WRN, RUSC1, MRPL32, FBXW2, RIT1, HLA-G, ZMYND15, TENT5A, CD47, PSMB10, ALG10B, TATDN3, KCNA1, BAK1, LY75, UBE2L6, UPP1, UBR2, TRIM56, OASL, SLFN14, TOR1B, NUB1, MRTFA, ABHD17C, SAT1, MS4A18, ERAP1, BAZ1A, UBA7, TRAFD1, SLC12A5, EPPIN, GBP1, TICAM1, GRIA3, PARD6A, ST3GAL5, C4orf50, ARHGAP32, PXK, HERC5, CILP2, AIM2, MOV10, EIF2AK2, FAT1, TRIM68, TAPBPL, KCNN3, SHFL, DRAM1, UNC93B1, CSNK1G3, PLEKHA4, MBLAC1, TAPBP, TNFSF13, APOL2, ANKRD12, SLC35G2, SNX7, FLT3LG, CSTF3, GSDMD, RIGI, ASB13, STK3, CLNK, TAGAP, MITD1, ATAD1, INSL5, IQCB1, RRBP1, SLFN13, SLU7, BIRC2, RAD51, RANBP3L, CD86, CCL8, NDUFAF6, PYHIN1, MYLK, WDFY1, MARVELD1, XAF1, BST2, OSBPL11, PRKCE, TRANK1, TBC1D22B, GZMA, IFIT2, CCNB1IP1, SLC30A5, FZD5, MUC4, PLAAT2, TNFSF13B, PSMB8, CHMP5, ZNF410, ATXN7L1, CEP162, HES4, EID2, GFRA3, APMAP, CCL11, KCNJ10, GBP5, ATP13A1, TNFSF10, ZCCHC2, DCBLD1, NAPA, RAB33A, IFIT5, KLRD1, RAB13, MARCKS, DENND2D, SGTB, PIAS1, SP140, RALGPS1, SMAGP, AZI2, SAMD9, TUT7, AFF1, PHF11, IL18BP, TRIM39, PLSCR1, MAX, ZNF592, NUPR1, ZFP36, GALNT7, CD1E, LIMA1, ENDOU, BIRC3, HEMK2, CMTR1, BUD13, SNAP23, AARS1, RGPD1, FBXO7, GP2, RNF180, LEFTY1, ADGRG6, BLNK, SLC37A1, PTPN1, ZFP57, ZWINT, TTC39B, ZDHHC13, MYD88, FAM117A, BATF3, PLSCR2, NUBPL, OSMR, ICAM1, CYP2R1, HERC6, GSAP, EFHC1, AP1M2, DDIAS, NCOA7, RELB, GBP2, KCTD2, NAMPT, LGALS3BP, PSMA1, SLC22A15, PIGZ, JUN, CCL7, USP42, GJA1, TAF8, HTRA4, PARP14, MS4A8, MED25, PNPT1, GBP3, SRRD, DDX60, IRF1, LAP3, NXT1, IRF4, DNAJC13, GBGT1, GTF2H1, BATF2, ETS2, IKBIP, MAP2K6, PLSCR4, GADD45B, KIF3A, EXOC3L2, TNFSF12, ZNF620, AQP8, IRF9, ATP10A, PPP1R12A, TPD52, IFI27L1, ANKFY1, PCGF5, VAT1, SETX, FAS, ANGPTL7, SLC12A7, CD69, MFSD11, ATG12, RNF19B, OPTN, TRIP4, CASP4, TBK1, NCALD, NIBAN1, UBE2Z, SLC71A1, SEMA4F, CDHR5, UNK, ZDHHC2, TACC1, TGM2, TMF1, LRP10, RAB24, ARHGAP8, OCM2, DGKG, SYNE2, BTC, VWA5A, YAP1, IDI1, FAM3B, REEP5, TMEM106A, FCRL5, MGAT5, KCNMB3, SFMBT2, SCN3A, ADAMTS6, FAABTP, DOCK9, CLEC4C, STOM, PEG10, ITPKA, CASP7, CTBP2, SLC25A28, IFITM1, KCNJ11, ARL5C, PIM1, NUGGC, UBA1, RFX5, WDR37, KLHDC8A, NRROS, CDA, ADAR, LEPROTL1, SAMHD1, ABHD15, F11R, ANKDD1A, PCED1B, TAL1, SMAD1, CSF3R, TACSTD2, CARMIL1, EPSTI1, SBNO2, CX3CL1, ZNF347, CDK18, VGLL4, NUP54, CDC7, OGFRL1, PML, IFIT3, BCL2L14, AXL, FAXDC2, FUT6, OAS1, SAMD9L, IFITM3, IFI16, STX11, TLK2, GNS, LTA4H, TLR8, CXCL11, MX2, STING1, GTPBP1, TLE4, IL18RAP, SH2B3, BAZ2A, ADCY4, LIPA, CD3E, AIDA, ALPK1, CSRNP1, SFTPD, FBXO33, PYGB, IRGM, SLC71A2, UBXN2A, METTL2A, RBM43, BEST4, ZFHX4, IER2, APOL3, LGALS13, RHBDF2, CXCL10, FANCC, RABEPK, NRIP1, HPS5, NUP214, LEFTY2, GTPBP2, DDC, GNAT1, MCUB, SIPA1L1, IFIT1B, RASGRP3, SDC4, RASGEF1B, SOCS1, SP110, NSMCE4A, RSAD2, CNP, GCNT2, FAAH, PGLYRP1, MUC1, IFIT1, CLDN4, USP25, PELI1, SIGLEC1, XDH, PHC2, COIL, NUP153, FCHSD2, TCIRG1, PPIG, HAND2, RAP1GAP, APOL4, TAP1, RNASEH2B, POFUT3, TTC31, IFI27L2, DAPP1, STAT1, RIN2, MTHFD2, PWWP2B, SLC4A8, TWF1, AVPI1, ATP13A3, LSM10, AMER1, PARP12, MICB, EXT1, RGL1, WARS1, HOPX, TMEM86A, FLOT2, CNN3, KDM3A, RBBP4, AKAP7, OAF, DCP2, IL22RA1, RNASEL, PIGC, FGD2, ZC3HAV1, LAPTM4B, PHLDA1, NMI, OAS2, PDZD2, NFKB1, PSMF1, BCL3, ACVR1, SCARB2, CCL23, LMLN, JAK2
Column: ppat.1005103.s019.xlsx-S8b_Table-Unnamed_0

Genes (465): TMEM98, HSD17B7, THAP7, DKKL1, HMMR, IL4I1, CXCR3, ADAMTSL1, DUSP2, PARN, WDR5B, CENPE, CIITA, CDC45, CD7, ARHGAP9, DOP1B, IL2RG, ANKRD50, CD3G, HLA-F, CHTF18, GNA14, ZNF714, PBK, KIF23, ACOD1, ELMO1, GNG2, GPR18, CD160, CD80, S100A4, LPAR6, PLEKHO2, GPR171, CCL3, EVI2B, PTCH2, ADD3, PITPNM2, NCAPG2, RAD51AP1, INPP5D, PLEKHG2, TMEM51, ITPRIPL1, KNL1, NPAS2, SUSD3, MYC, CCL19, FOXP3, ZFPM1, AKNA, FXYD5, PCLAF, TOR4A, ARRDC2, SPNS3, MAP2, TIMD4, FLYWCH2, LCP2, ITGAL, RAPGEF3, CDCA5, FAM43A, PLEKHA2, KLRK1, SPI1, HCST, DYNC2I2, RNASE6, ERCC6L, SP4, TRAIP, STRN, LPXN, MND1, UNG, DBNDD2, RESF1, NTNG2, MS4A1, FAM13C, CENPT, ASCC3, RAB35, AMIGO2, CCL5, LAMP3, TPX2, ZNF311, KNSTRN, EVI2A, XCL1, MAPRE1, NR4A2, PTPRE, CD5, PDLIM2, GPX7, GSTP1, SMURF2, MCM10, LPAR1, NEMP1, MMD, ZNF710, EFHD2, BCAM, FBRS, DCK, DOCK10, GFRA1, PTPRCAP, PFKP, SEMA4A, FLI1, CMKLR1, NCAPG, BCLAF3, PLCG2, RIPOR2, GIMAP8, ZNF300, GIMAP6, BAZ2B, NCKAP1L, GALNT2, BTN3A3, C19orf38, STK39, SH2D2A, CD300LF, EGR1, TMC6, CNOT9, ARL17B, FERMT3, DOK3, PTK2B, ZNF184, PRCP, H3C3, PKMYT1, C16orf54, CENPW, INCENP, NEDD9, THOC7, CHI3L1, LCK, FGD3, FAM3C, ASAP3, MCM8, MAP3K7CL, SLITRK3, TRPM2, FOXM1, FCRL3, ZNF217, THEMIS2, SLC25A24, PGM3, PTPN6, LAT, TRPV2, BHLHE41, NRM, SEMA4D, FYB1, MYBL2, EEIG2, TTK, CXorf65, RPA3, ATF7IP, CD226, TBX21, CORO1A, HAUS8, ZFR2, SAFB2, PLEKHG6, PDE4B, CCHCR1, SH2D4B, TCF19, TESPA1, SYK, NOTCH1, ASCL4, ST3GAL4, TMPO, CHST11, PSD4, RUNX3, TUBB6, CHRNB3, CD300A, NCAPH, CEP43, DPP4, MYO1G, SKAP1, PDCD1, GALNT12, LYL1, BDH2, GLYAT, ADAMTS3, RHOH, CALML4, EOMES, CMTM7, DNMT1, RAC2, ARRB2, MSRB1, RHOF, TOX, PTPN7, SYTL3, NAIP, PRKCD, SRC, FOXF1, DSCC1, RRM2, TMEM109, HMGB2, ZNF296, A2M, CCND2, CD3D, ESCO2, ARHGEF25, LY9, CCDC69, DDIT4L, PSTPIP1, TACC2, NPR3, CLIP1, CXCL9, POLQ, ZNF480, IFI27, CARD19, NUF2, P2RY14, CD2, LTF, ABLIM3, CDKN3, PREX1, EHBP1L1, TMEM218, NKG7, CENPA, SMC4, LYZ, TMEM9, SIT1, PRRG1, FBXO27, CKS2, VCAM1, NFATC4, DDAH1, FCGR1A, PRC1, NDC80, ELOVL4, SHCBP1, IL21R, MERTK, TACC3, CALM3, GEMIN7, ACAP1, PTTG1, CCL4L1, EZH2, CD38, LYN, ADCY7, TBC1D4, MCM5, OCM, LAMC2, FCER1G, CCDC88B, FMNL1, SPDYA, PHIP, STIL, CARD11, SCIN, CLEC2D, MYOF, HIF1A, BPTF, HLA-DMB, MLXIP, LZTS2, MAP3K1, EPM2A, DOCK8, GARNL3, TMEM150C, TRIM59, RHBDL2, MICAL1, TGM1, C6, CKAP2L, ADAMTS9, E2F2, TUBA1B, SRGAP2, VRK1, PIGR, RARB, MELK, ANGPTL6, SLC11A1, SLC25A30, KNTC1, CCNB2, TCF4, ZAP70, DCAKD, IL23R, MRAS, ATXN7, NCF1, SESTD1, PAK1, TBC1D10C, CXCL2, SLC18B1, TYROBP, C4orf46, SLAMF7, TAF1A, SRGAP1, TSKS, HCN2, SSBP4, PPP1R16B, ANKRD13A, RBL1, COL20A1, KIF11, VAV1, PLA2G4A, SAA4, ITGB2, GCNT1, CLEC4D, UTP23, C1QA, CD53, GPD2, GIMAP5, FGR, HIVEP3, SLFN12L, ITGB7, PLEK, CAPG, C3AR1, LBP, OSTF1, PSEN2, SPC25, P2RY6, C1QC, REPS1, BUB1B, CHRNA3, PLAT, PHF6, IKBKE, CD6, PRKX, BICDL1, GNA15, C1QB, HLA-DOA, STAT6, RASD1, BPGM, NFKBID, NAB2, CD247, MRTO4, ADGRE1, AURKB, IL10RB, PWWP2A, CCDC88C, KIF15, FAM111A, ARHGAP30, FANCL, CCNE2, NOTCH3, MTFR2, TAL2, S100A11, PLAG1, GPBAR1, ARRDC4, GCSAM, XCL2, PTPN18, IRAG1, EMILIN2, SASS6, MSN, HS3ST1, GIMAP1, GLIPR1, NCF2, NXF3, VRK2, SCO2, PLA2G2A, SERPINE2, CIMAP1B, ATP8B2, LCMT1, KCNN4, LSP1, TASL, LLGL1, CDKN2AIP, PRIMPOL, ARHGAP25, CD8A, APOBEC3H, LAIR1, BTN3A1, ANO5, NEDD4, UBE2D1, DTX3, MARCKSL1, CLIC1, AGAP2, GRAMD1B, RAD54L, CELF2, FER1L6, PYM1, BUB1, LIMD2, ICAM3, TRIP6, KIF4A
Column: ppat.1005103.s019.xlsx-S8c_Table-Unnamed_0

Paper: PMC4564242
